Paper: PMC10172325
Gene lists read by software from the paper's tables and supplementary files (Rummagene). Names were converted to human gene symbols, whatever the organism studied; row order is not kept.

Column: 41598_2023_Article_34728.nxml--ID
Caption: C-TAP and segregated them based on functions. These are tumor promoters (26 IDs), constituting **1**  TRAP-1 interacting protein IDs identified by C-TAP systemTumor promotersDDONTFAM162AGNA12GNASHRNRJUPMAGEA8NCCRP1PA2G4RAB10RAb11BRAB13RAB1ARAB27ARAB2ARAB35RAb6ARAC3RHOCS100A14TGM3TPT1ZMPSTE24ZNF383RHOT2Mitochondrial integrityACTA2ACTBAGKARPC4CCHD6CFL1CHCHD3CNPCORO1CCSTADSC1DSG1DSPFAB5FLG2GAPDHGGCTGNB1LMNAMTCH2PGAM5PHBPKP1PRDX1PRDX2PSAPSAMM50SFXN1SLC1A5SLC25A1SLC25A10SLC25A11SLC25A12SLC25A13SLC25A22SLC25A3SLC25A6SLC3A2TBL2TIMM17BTIMM50TIMMDC1TMEM11TMEM126ATMEM33TOM22TOMM20TUBA1BTUBBTUBB4BVDAC1VDAC2VDAC3VIMXRCC6YME1N1Cell death regulationANXA1APODATAD1CAS14CATCST4CTSDFLOT2GSDMALTFLYZNPM1PHB2S100A7S100A8S100A9VCPChaperone and cochaperonesHSP90AB1HSP90AA1HSPA8HSPD1DNAJC11HSPA5HSPA9PPIBMetabolismACAD9ACSL3AGPAT5ALDOAATAD3AATP1A1ATP5BATP5F1ATP5OCALM3COX6CCOX7A2LCSCYTC1DLSTGGHMT-ATP6MTCO2MT-CO3MTND5NDUFA10NDUFA12NDUFA13NDUFA5NDUFA6NDUFA7NDUFA8NDUFA9NDUFB10NDUFB11NDUFB3NDUFB4NDUFB5NDUFB7NDUFB8NDUFB9NDUFC2NDUFS1NDUFS2NDUFS3NDUFS4NDUFS7NDUFS8NDUFV1PDHBPHGDHPKMSLC25A5SLC2A1TMEM97UQCRC1UQCRC2ZAGMiscellaneous functions (includes transcription)ATP2A2BCAP31CALML5CAV1ERLIN1ERLIN2GALNT2H2AFXHIST1H3DHIST1H3HHIST1H3JHIST1H4FHIST1H4HHIST1H4JJAGN1KDELR1MLECMOGSMYADMPLOD1PLOD3PSMB6PTPLAD1RPN2SEC11ASEC22BSERPINB12SERPINB3SSBP1SSR4STOML2STT3ASUB1TADA2BTFRCTMED2YWHAZRNA/DNA bindingRPL10ARPL11RPL12RPL13RPL13ARPL15RPL18RPL18ARPL22RPL23RPL27RPL27ARPL28RPL7RPL8RPLP0RPS14RPS15ARPS16RPS18RPS19RPS20RPS25RPS3RPS4XRPS5RPS8EEEF2EEF1A1EEF1GHNRNPMPCB3PCBP1TUFM
Genes (220): ACAD9 ACSL3 ACTA2 ACTB AGK AGPAT5 ALDOA ANXA1 APOD ARPC4 ATAD1 ATAD3A ATP1A1 ATP2A2 ATP5F1B ATP5PB ATP5PO AZGP1 BCAP31 CALM3 CALML5 CAT CAV1 CFL1 CHCHD3 CNP CORO1C COX6C COX7A2L CS CST4 CSTA CTSD DLST DNAJC11 DSC1 DSG1 DSP EEF1A1 EEF1G ERLIN1 ERLIN2 FAM162A FLG2 FLOT2 GALNT2 GAPDH GGCT GGH GNA12 GNAS GNB1 GSDMA H2AX H3C10 H3C12 H3C4 H4C11 H4C6 H4C8 HACD3 HNRNPM HRNR HSP90AA1 HSP90AB1 HSPA5 HSPA8 HSPA9 HSPD1 JAGN1 JUP KDELR1 LMNA LTF LYZ MAGEA8 MLEC MOGS MT-ATP6 MT-CO2 MT-CO3 MT-ND5 MTCH2 MYADM NCCRP1 NDUFA10 NDUFA12 NDUFA13 NDUFA5 NDUFA6 NDUFA7 NDUFA8 NDUFA9 NDUFB10 NDUFB11 NDUFB3 NDUFB4 NDUFB5 NDUFB7 NDUFB8 NDUFB9 NDUFC2 NDUFS1 NDUFS2 NDUFS3 NDUFS4 NDUFS7 NDUFS8 NDUFV1 NPM1 PA2G4 PCBP1 PDHB PGAM5 PHB1 PHB2 PHGDH PKM PKP1 PLOD1 PLOD3 PPIB PRDX1 PRDX2 PSAP PSMB6 RAB10 RAB13 RAB1A RAB27A RAB2A RAB35 RAC3 RHOC RHOT2 RPL10A RPL11 RPL12 RPL13 RPL13A RPL15 RPL18 RPL18A RPL22 RPL23 RPL27 RPL27A RPL28 RPL7 RPL8 RPLP0 RPN2 RPS14 RPS15A RPS16 RPS18 RPS19 RPS20 RPS25 RPS3 RPS4X RPS5 RPS8 S100A14 S100A7 S100A8 S100A9 SAMM50 SEC11A SEC22B SERPINB12 SERPINB3 SFXN1 SLC1A5 SLC25A1 SLC25A10 SLC25A11 SLC25A12 SLC25A13 SLC25A22 SLC25A3 SLC25A5 SLC25A6 SLC2A1 SLC3A2 SSBP1 SSR4 STOML2 STT3A SUB1 TADA2B TBL2 TFRC TGM3 TIMM17B TIMM50 TIMMDC1 TMED2 TMEM11 TMEM126A TMEM33 TMEM97 TOMM20 TOMM22 TPT1 TUBA1B TUBB TUBB4B TUFM UQCRC1 UQCRC2 VCP VDAC1 VDAC2 VDAC3 VIM XRCC6 YWHAZ ZMPSTE24 ZNF383

Column: 41598_2023_34728_MOESM5_ESM.xlsx-KD_Upregulated-Unnamed_0
Caption: excluded, and the information obtained from individual phenotypes is being reported (Fig. 1A, Table **S2**)  Supplementary Table S2
Genes (131): ACOT7 ALDH16A1 ALDH18A1 ALDH1A3 ATP11A ATP5F1A ATP5F1E ATP5MC2 ATP6V0E2 ATP6V1A ATP8B3 COA5 COX17 COX18 COX20 COX5B COX6B1 COX7A2L COX7C CYBC1 CYP19A1 CYP27B1 CYP4V2 ENO1 ENO2 G6PD GAD1 GAPDH GFPT1 GPAT3 GPI GSK3B H6PD HK1 HK2 IDH1 IDH2 ME2 MECR MIEF2 MPV17 MRPL10 MRPL23 MRPL28 MRPL52 MRPS18C MRPS30 MRPS34 MTERF2 MTIF3 NADSYN1 NDUFA13 NDUFA3 NDUFB10 NDUFB4 NDUFB5 NDUFS2 NDUFV1 NOX4 OPA1 PC PDK1 PDP2 PFKFB3 PFKL PFKM PGLS SLC12A6 SLC12A8 SLC13A3 SLC13A4 SLC15A2 SLC15A4 SLC16A2 SLC16A8 SLC1A1 SLC22A16 SLC22A17 SLC24A1 SLC24A2 SLC24A3 SLC25A36 SLC25A43 SLC25A6 SLC26A11 SLC26A2 SLC26A7 SLC27A1 SLC27A3 SLC29A2 SLC2A10 SLC2A12 SLC2A14 SLC2A3 SLC30A10 SLC30A9 SLC35B2 SLC35B4 SLC35E2B SLC35F2 SLC35F5 SLC35H1 SLC37A4 SLC38A10 SLC39A10 SLC39A4 SLC39A9 SLC44A1 SLC44A5 SLC45A2 SLC46A3 SLC48A1 SLC4A8 SLC50A1 SLC51B SLC67A1 SLC6A15 SLC6A8 SLC7A11 SLC7A2 SLC7A7 SLC7A8 SLC9A5 SLC9A7 SLC9A9 SLCO1A2 SLCO1B1 SLCO2A1 SUCLG2 SUGCT TOMM20

Column: 41598_2023_34728_MOESM5_ESM.xlsx-KD_Upregulated-Unnamed_7
Caption: excluded, and the information obtained from individual phenotypes is being reported (Fig. 1A, Table **S2**)  Supplementary Table S2
Genes (139): ACOT7 ALDH16A1 ALDH18A1 ALDH1A3 ATP11A ATP5F1A ATP5F1E ATP5MC2 ATP6V0E2 ATP6V1A ATP8B3 COA5 COX17 COX18 COX20 COX5B COX6B1 COX7A2L COX7C CYBC1 CYP19A1 CYP27B1 CYP4V2 ENO1 ENO2 G6PD GAD1 GAPDH GFPT1 GPAT3 GPI GSK3B H6PD HK1 HK2 IDH1 IDH2 ME2 MECR MIEF2 MPV17 MRPL10 MRPL23 MRPL28 MRPL52 MRPS18C MRPS30 MRPS34 MT-CO1 MT-CO2 MT-CO3 MT-CYB MT-ND4 MT-ND4L MT-ND5 MT-ND6 MTERF2 MTIF3 NADSYN1 NDUFA13 NDUFA3 NDUFB10 NDUFB4 NDUFB5 NDUFS2 NDUFV1 NOX4 OPA1 PC PDK1 PDP2 PFKFB3 PFKL PFKM PGLS SLC12A6 SLC12A8 SLC13A3 SLC13A4 SLC15A2 SLC15A4 SLC16A2 SLC16A8 SLC1A1 SLC22A16 SLC22A17 SLC24A1 SLC24A2 SLC24A3 SLC25A36 SLC25A43 SLC25A6 SLC26A11 SLC26A2 SLC26A7 SLC27A1 SLC27A3 SLC29A2 SLC2A10 SLC2A12 SLC2A14 SLC2A3 SLC30A10 SLC30A9 SLC35B2 SLC35B4 SLC35E2B SLC35F2 SLC35F5 SLC35H1 SLC37A4 SLC38A10 SLC39A10 SLC39A4 SLC39A9 SLC44A1 SLC44A5 SLC45A2 SLC46A3 SLC48A1 SLC4A8 SLC50A1 SLC51B SLC67A1 SLC6A15 SLC6A8 SLC7A11 SLC7A2 SLC7A7 SLC7A8 SLC9A5 SLC9A7 SLC9A9 SLCO1A2 SLCO1B1 SLCO2A1 SUCLG2 SUGCT TOMM20

Column: 41598_2023_34728_MOESM5_ESM.xlsx-OE_Upregulated-OE_Upregulated
Caption: excluded, and the information obtained from individual phenotypes is being reported (Fig. 1A, Table **S2**)  Supplementary Table S2
Genes (125): ALDH18A1 ALDH7A1 ATP5F1A ATP5F1B ATP5MC2 ATP5MC3 ATP5MJ ATP5PB ATP6V1B2 ATP8B2 ATPAF1 COA5 COX5B COX6B1 COX6C COX7A2 COX7B COXFA4 CYP26B1 CYP27A1 CYP4V2 CYP4X1 CYP7B1 ENO1 ENO2 ENO3 FABP3 FH GAPDH GLUD1 GPI H6PD HK1 HK2 IDH1 IDH2 IMMT LDHA MFF MPV17 MRPS14 MRPS22 MT-ATP6 MT-CO1 MT-CO2 MT-CO3 MT-CYB MT-ND3 MT-ND4 MT-ND4L MT-ND5 MT-ND6 MTCH2 MTIF3 NAXE NDUFA1 NDUFA10 NDUFA3 NDUFA5 NDUFB11 NDUFB3 NDUFB4 NDUFB5 NDUFS2 NDUFS4 NDUFS5 OPA1 PDHB PDK1 PDK3 PFKFB3 PFKFB4 PFKL PHGDH RPE SDHC SLC13A3 SLC16A2 SLC16A5 SLC16A9 SLC22A17 SLC24A1 SLC24A2 SLC25A1 SLC25A23 SLC25A26 SLC25A3 SLC25A36 SLC25A40 SLC25A42 SLC25A43 SLC27A1 SLC29A4 SLC2A1 SLC2A10 SLC2A12 SLC2A14 SLC2A3 SLC30A10 SLC30A3 SLC30A9 SLC35B2 SLC35E2B SLC35F1 SLC37A4 SLC39A10 SLC44A1 SLC44A2 SLC50A1 SLC5A12 SLC67A1 SLC6A15 SLC6A16 SLC6A6 SLC6A8 SLC7A2 SLC9A9 SLCO1A2 SLCO1B1 SLCO6A1 TFB1M TOMM20 TOMM7 UQCRB VDAC1

Column: 41598_2023_34728_MOESM8_ESM.docx-0-Primary_interactors
Caption: studied to some extent. Using the public database, we have mapped TRAP-1 interactors (Table **S5**)  Supplementary Table S5
Genes (19): AHSA1 CYCS DNAJC8 EXT1 EXT2 GAPDH HSPA9 HSPD1 PINK1 RAB28 SDHA SDHB SDHC SDHD SF3A1 SF3B3 SNRPD3 SRSF1 SUGT1

Column: 41598_2023_34728_MOESM4_ESM.docx-0-Gene
Caption: LC–MS/MS data were analyzed by quantitative polymerase chain reaction (qPCR) using appropriate primers (Table **S1**)  Supplementary Table S1
Genes (7): ATP5F1B COX6C G6PD IDH1 PC PDHB SDHC
